Source: Rummagene, which extracts columns of genes from supplementary tables. Genes are given as human symbols even where the study used another organism, and not in the table's order.

Genes (11): SELENOW HLA-C CFHR1 PPIE MBD4 BICDL1 HRAS ITGAM ATG4C VKORC1 GCSH
Column: 1471-2105-10-S2-S13.nxml--Locus
Caption: the experiments in triplicate, using identical parameter settings for each of the vocabularies. Table **3**  Vocabulary comparison. Hits for OMIM, NAÏVE and MeSH vocabulariesLOCUSXPDCOMTCCND1GADD45gp27ESR1CYP2e1ESR2HDCTNFR2SLC6A2ADH1BIL4RaMTHFRFOLH1

Genes (12): TBX21 CYP27B1 ATP4A FBXO17 GNPTAB USP9X ATP6V0A1 FUT1 SRPK2 BCL3 MNAT1 ERI3
Column: 1471-2105-10-S2-S13.nxml--Locus_1

Genes (12): CYP17A1 TNFRSF11A CD14 MTRR GSTP1 NR3C1 BARD1 IL10 ALDH2 COMT GSTM1 MAOA
Column: 1471-2105-10-S2-S13.nxml--Unnamed_0

Genes (11): ESR1 ERCC2 FOLH1 SLC6A2 CCND1 COMT MTHFR HDC ADH1B ESR2 TNFRSF1B
Column: 1471-2105-10-S2-S13.nxml--Unnamed_1

Paper: PMC2646236
